Paper: PMC9695320
Gene lists read by software from the paper's tables and supplementary files (Rummagene). Names were converted to human gene symbols, whatever the organism studied; row order is not kept.

Column: ijms-23-14386.pdf-6-Gene
Genes (5): GFI1B F2 NBEAL2 AP3D1 BLOC1S6
